Paper: PMC1564411
Gene lists read by software from the paper's tables and supplementary files (Rummagene). Names were converted to human gene symbols, whatever the organism studied; row order is not kept.

Column: 1742-4933-3-9.nxml--Cytokines
Caption: IL-6 levels were significantly lower in elderly runners than in sedentary elderly subjects (Table **1**)  Levels of cytokines (pg/ml) in serum of elderly subjects (mean ± S.E.M.)IL-2IL-3IL-4IL-6IL-10IL-12
Genes (5): IL2 IL10 IL3 IL4 IL6
